Paper: PMC4421997
Gene lists read by software from the paper's tables and supplementary files (Rummagene). Names were converted to human gene symbols, whatever the organism studied; row order is not kept.

Column: 12881_2015_167_MOESM1_ESM.xls-Arkusz1-gene
Genes (34): ABCC9, ACTC1, ACTN2, ANKRD1, BAG3, CRYAB, CSRP3, DES, EMD, ILK, LAMA4, LDB3, LMNA, MYBPC3, MYH6, MYH7, MYL2, MYL3, MYPN, PDLIM3, PLN, PSEN1, PSEN2, RBM20, SCN5A, SGCD, TCAP, TMPO, TNNC1, TNNI3, TNNT2, TPM1, TTN, VCL
